Paper: PMC3901407 (part 1 of 5)
Gene lists read by software from the paper's tables and supplementary files (Rummagene). Names were converted to human gene symbols, whatever the organism studied; row order is not kept.

Column: NIHMS539026-supplement-3.xlsx-combined_all-Unnamed_3
Caption: inhibition illuminated “hot spots” for LDE reactivity in the proteome (Fig. 2a, b and **Supplementary Table 2**)
Genes (29): RTN4, CCT8, IDH1, TBC1D13, FN3KRP, HPCA, ECI2, MMS19, DEPTOR, MOB4, IFIT3, BLMH, WDR45B, FBXO30, DYNC1LI1, PSMB8, MAP3K20, NIT1, PHGDH, RPL24, MACROD1, AHSG, EEF2, RPUSD2, MTHFD1L, PLIN3, CHRAC1, REEP5, CNPY3

Column: NIHMS539026-supplement-5.xls-Sheet1-Unnamed_3
Caption: HNE and then preparing proteomes for analysis by competitive isoTOP-ABPP (Fig. 3c, d and **Supplementary Table 4**)
Genes (540): CCT5, METAP1, MRPL14, RAPH1, TGM2, ERCC3, RAB3GAP1, RAC2, STRIP1, TARDBP, TCOF1, DAXX, YWHAB, CEBPB, NTMT1, PFN1, MCMBP, EIF2B4, ALDH9A1, NDC80, RTN4, NIBAN2, RPL30, NONO, NHLRC2, BCAT2, MAPK8, MYO1B, DESI1, ANP32B, RAD50, ARAF, RPL27A, NDRG3, ENO2, MCM6, MAP2K6, COPS6, HSPA9, ZW10, HSP90AA1, RPP25, CBX3, SQSTM1, RPS16, PC, SEC24A, PCBP1, DCTD, RBPJ, NIT2, GANAB, RAP1GDS1, S100A4, RNPEP, PTPN11, NUDCD1, MAGED2, ALDH18A1, GET4, VIM, CD2AP, PBK, PFKP, TBCD, ANXA1, TRIP6, CSTF2, WASF2, ECI2, MBD3, SH3BGRL3, TSR1, NNMT, PRDX2, BAG3, YWHAZ, GLUD1, MAP1B, STIP1, ACAA1, ECHS1, ATP5F1A, UBA6, PAXX, PSMD7, DDX39A, CLIC3, CCT4, VASP, ZWINT, ACLY, AKR1C3, SRM, GART, SFN, PRDX1, KPNA2, SPC25, TIPRL, CPNE3, POP5, RPS17, LDHA, RPL37, WDR1, TSLIG3B, NDUFS7, GMPPA, APRT, PDP1, TUBB6, FAM120A, MVB12A, HDHD3, HDHD5, EIF3B, OSGEP, OXCT1, GLRX, HSP90AB1, TXNDC17, PLIN3, RPLP0, PEF1, KNSTRN, S100A3, RPA2, ELOC, KLC1, TRMT112, DCTN2, DUSP12, EEF1A1, GCN1, SMNDC1, CTSD, SNRPE, MAP2K1, AHSG, ARL3, PEPD, NEK7, VPS28, MID1IP1, GLUL, EIF2B3, PFAS, FN3KRP, NUBP1, RPS23, PYCR2, PSMB2, AJUBA, PLEC, CAP1, ADK, VBP1, RRM2, AURKA, CTTN, PIN1, IGFBP7, ACAT1, SNX6, CLIC5, KCTD12, GLRX5, LDHB, SEPTIN10, SCRN1, EEF1B2, ATP6V1A, ATP5PO, AKT1, PYCR3, RACK1, ARK2N, MRPS18C, XPO1, PRMT1, CSRP2, SMS, GSTP1, ACTR3, KPNB1, HAT1, GSTO1, MIF, EPS8L2, CIAO2B, PAICS, HSD17B10, CAPZB, DDAH2, NHP2, ACADSB, HSP90B1, ADSL, S100A11, H3-3B, MACROD1, PLS3, HCFC1, SLC25A5, AP2B1, EIF4G1, ILK, ETHE1, FASN, PKM, C11orf68, MAP4, GSTK1, GLOD4, WDR45B, GSK3B, ELP4, ACAT2, NASP, CYRIB, MAP3K20, MPP1, MCM3, NSUN2, CTBP1, GRHPR, PRDX3, UPP1, CLIC6, PCMT1, NCAPH, ACBD6, POLD2, MARS2, NAA15, STUB1, SDF2L1, STAT1, ACTN4, PLCB3, SPR, TIGAR, RCC2, SKP1, PPAT, DPP9, PSMD14, DLGAP4, PCBP3, PSMD10, RPS6, LSM7, CFL1, MAP2K4, PDS5A, NPEPPS, YRDC, SEPTIN9, RPS5, UBE2L6, MYL6B, ATOX1, GMPS, IMPDH2, RAN, FHL2, GRB2, YWHAH, DIAPH1, YWHAG, CDK2, HSPA4, DSTN, TUBB2B, TCP1, DDX19B, NUDC, RNF214, AHNAK, CAST, CEP170, CAPN2, NUP214, IDH2, PCBP2, TRAPPC5, NMT2, CKAP4, PSMA4, EIF3J, CPSF6, KIF4B, PGM3, TUBA1C, CAPG, C11orf42, SARDH, DARS2, SGTA, BLOC1S1, UBAP2, HSDL2, RNH1, H3C14, PTGES3, CASP8, S100A2, PSMD2, LMNA, NUP155, LIN7C, ALDH6A1, PDRG1, PACSIN2, HNRNPLL, CLTCL1, FADD, MVD, BCL2L12, POLR2I, COG3, LRPPRC, MIF4GD, FNBP1L, MBD2, DCK, RPL23, PPM1G, PSMD9, TUBA1A, TXN, TK1, HUWE1, PXN, FLNC, SP1, DPYSL2, TPI1, TMPO, EHD1, PML, HPRT1, TES, ANXA6, UBR7, PITPNB, RAC3, ZNRD2, PFKFB2, DAZAP1, TUBA4A, TBC1D13, EIF6, PLEKHA2, RPS2, PLAA, RAB21, ACSL4, DNM1L, PSME3, DYNC1H1, PRKDC, LARS1, DDT, MAP2K2, TBCE, PDIA4, PPP6C, HDAC6, MAP2K7, LYPLAL1, MOB4, CORO1C, ACIN1, EIF4E, ZBED3, RRM2B, PARK7, GAMT, MAPRE1, MSTO1, ANXA2, RPS3, CNOT12, AUP1, CAPNS1, DNM2, CCT2, HPCA, SRI, STRAP, FOXK1, CDK5, TMOD3, EXOSC3, LGALS1, PRDX4, NUTF2, ELP6, AARSD1, MYH9, LGMN, FLNB, SCP2, SEC13, ACTB, TP53, EEF2, IDH1, MMS19, MTHFD1L, DNPEP, REEP5, MAPKAPK3, PFKL, HNRNPH2, CCT8, IAH1, DOHH, NUDCD2, RPS4X, PSMC5, CCT7, ALDOA, PSMC6, ANLN, PSMF1, LAP3, YWHAQ, PGK1, HGH1, PSMB8, RELA, TSN, PPIA, AP4E1, RTRAF, PRDX5, PPIL1, NIT1, THOC6, HLA-A, BZW1, CNN2, LANCL2, RNASEH2B, ITPA, SNRPF, FLNA, EIF3D, ARF4, MAPK9, STK38, DARS1, LIMD1, ADD1, CSRP1, ACBD3, HNRNPF, CAD, PSMC4, LPP, DYNLL1, HK1, SH3GL1, RAB14, EIF5A, COPS2, SRP9, EDC3, ANXA7, NDRG1, AIMP2, HSPA8, CNN3, RPS8, BLMH, H2BC15, FAM120C, EIF3H, VARS1, NCAPD2, PDIA6, MTHFD1, PHF5A, RPL24, CPOX, SAMHD1, ARF5, RPS21, RARS1, CLIC4, GRPEL1, YAP1, UBE2M, SND1, NUBP2, HNMT, TLN1, TRIM25, PPME1, G6PD, TSEN15, RNF114, TACO1, ERO1A, GAPDH, CTSB, TPM4, PPP2R1A, HSPBP1, ACTN1, FARSA, UGDH, TNS3, TBC1D23, TXN2, ADRM1, EEF1G, TXLNA, RRM1, PPP2R5D, NPM3, RB1, PCNA, IFIT3, SNU13, HSPD1, SEC16A, EIF4A1, HNRNPK, SMYD5, RPS11, RBBP7, DDA1, GSTT2, OLA1, CLTC, BCAS2

Column: NIHMS539026-supplement-2.xls-231_4-HNE-symbol
Caption: 550 of which were quantified for all the three LDEs (Supplementary Fig. 1 and **Supplementary Table 1**)
Genes (1094): TRMT61A, COL9A1, FBN2, OAS3, ECHS1, CPNE3, PLAA, CAP1, GMPR2, GLRX, RRAGC, SLC25A5, ATP5F1A, ESD, UBE2G2, HIVEP1, TRIO, CSTF2, LRRIQ1, EXOSC3, NT5DC1, CFL1, USH2A, PAFAH1B1, LSM6, PALM2AKAP2, MMAB, USP24, DZANK1, RBPJ, TARBP1, ASTN1, SBK1, BIVM, RND3, PDLIM5, MCM3, NIT2, RALGDS, CCDC85B, ITGB5, PTCHD3, TUBB8, ACAA1, KRT84, MAFF, JAM2, NNMT, MPG, ZRANB3, OR2G6, STRN, STAT3, ALDH6A1, AIMP2, BAG3, PLCXD1, OXCT1, MAP2K1, SUCLA2, POLE3, CYRIB, KRTAP5-5, RANBP1, DNM2, PRDX4, UBA6, PSME4, ADRA1B, SLC9C2, SKP1, PEBP1, CASK, SAMHD1, RUBCNL, YWHAQ, YWHAZ, ADD1, TMPRSS11D, PPP6C, UNC93A, ZNF611, ACBD3, PSMC4, MAPRE3, PRMT1, HSP90AA1, ETFDH, CSTB, SEC13, HNRNPK, ANXA2, EPRS1, LAGE3, HARS1, ARF5, ZSCAN2, ARL3, ALDH2, DHX8, IGF2R, RAET1G, STUB1, ACADS, ILK, CLTC, TM4SF5, SMNDC1, BTF3, TK1, EXOSC1, NLRP2, AHSG, SNRPF, TUBB6, NFIB, VIPR1, CCT4, RNF214, RTRAF, ENO2, PPIP5K2, ZC3HAV1, FLNC, PLOD1, PSMA4, GALE, DAW1, RPAIN, GCLM, GALK1, CD180, RPL3L, FASN, CDK5RAP2, DUT, WAC, RPL10L, HIPK3, MAP2K4, RPS6KA3, ZNF71, ACOT2, PIAS3, COG3, APIP, ADGRA2, RPS3, CPSF3, RPL24, HSDL2, KLHL5, GSTP1, LMNA, FBLN2, GLUD1, KLHDC1, HMCN1, HCFC1, SNU13, FHL2, CAMTA1, ISG15, CDK5, ENTPD6, RORC, PPIL1, RAC3, LPP, NHP2, TXNRD1, CHAC2, ACOT9, CEBPB, TRAPPC5, ETFB, MCM6, MRPS18B, DGLUCY, PAPSS2, ARPC1B, RNF207, WRNIP1, CARD10, RPS4X, UBE2M, SLC2A9, REEP5, PFAS, DDA1, RPS2, CSE1L, MYCBP2, GSTK1, RPL18, PSMD14, PDP1, ANXA6, DVL2, HSP90B1, TGM2, ADSL, PHF7, CHRNA9, SPATA12, ZMYND8, DNM1L, PDHA1, TLR10, TUBB3, GFPT1, TIMP1, NUDCD1, TUBA1C, CALR, MFRP, SMARCC2, LAMA3, HK2, MAP1B, NOCT, SHROOM4, IMPDH2, ERBB4, SNAI3, TUSC3, CXCL12, COMMD5, SRM, NEK7, NFX1, PPM1G, PSMD1, PTPN11, SQSTM1, GMPPB, DHX38, ATIC, VDAC2, CTTN, DNAJA1, MATN2, GMPPA, MAPK9, ACTR3B, APEX1, UBA3, TSGA13, DCUN1D1, HCN4, TARS1, TYW1, SHROOM3, GPX1, EIF5B, PLIN3, CORO1C, GMPR, ZNF302, TXNL1, CD164, OR10G3, PTPN1, CCT2, RARS1, SEZ6L, PEAR1, SEPTIN10, MYEOV, TXLNG, BCAR3, ERO1A, BMP2K, SLK, DEFB104B, MYH9, AMN, MCMBP, WARS1, SERINC2, USP51, PPME1, PLA2G2F, TMOD3, MICALL1, FGD6, PDCD6IP, RPS23, SLIT1, NUDT4, TG, ARFGAP3, IRF2BP1, ACTN1, INSIG2, TES, SEPTIN9, UBR7, KAT6B, IGFBP7, RPS12, SYNE2, ME2, GATD3, PLA2G3, TRIM47, RAP1GDS1, DCTD, CCT3, WNT16, VWF, DARS1, CAPG, CNOT6L, ZNF277, RPL23, PRR14, KNSTRN, SECISBP2, MSRB3, DYNLL1, PLXNA2, PPAT, AHNAK, FLNB, NUTF2, ADAM15, STAB2, TAAR6, TMEM63B, SUCLG2, SAGE1, PC, ITGB6, NUP155, DLGAP4, SEPTIN11, MMS19, TRIP6, NMT2, SIN3B, BLMH, MECR, RAC2, PCBP1, ZCCHC4, SLC6A11, PITRM1, VPS28, TMTC2, CTSZ, TTN, BNIP2, RNF114, GLP1R, MSTO1, IGF1, PML, SUCLG1, UNC5D, HSD17B10, CFAP300, RNASEH2B, CKB, INTS13, DCTN2, NCBP1, ACAA2, ANKRD34A, DDO, MRM2, HASPIN, PFN1, NTMT1, THBS1, EML5, BCL10, CHMP5, GAPDH, TCOF1, PSMC1, BRF1, NSUN2, HNRNPF, KRT79, EEF1B2, E2F2, HDHD5, NUBP1, COPS2, PCGF2, HSP90AB1, COPE, ITGBL1, CNTNAP2, ATOX1, ECHDC1, PCNA, HSPA9, DYNC1H1, ALAD, DDAH2, CSNK2A2, FN3KRP, MSN, SCP2, SMAD3, CBR1, OBSCN, GPI, TBCE, DDX19B, NOTCH1, BRIP1, WWTR1, DPP9, MTHFD1, HSPA1B, TSTD2, DPT, DRG2, ETHE1, GABRB3, RGS12, MAP4, CSRP1, UBA1, HAT1, ADRM1, CDCA5, ANXA3, GAMT, TSN, PPP5C, NDRG1, FAM120A, H3C14, LLGL2, RANBP3, TENM4, LIMS1, FASTKD2, DENR, GNAI1, PAWR, S100A11, RCC2, CHRM2, TBC1D23, RPLP0, FGFR1, CBL, MICOS13, RIT1, PSMB2, TBCD, SDSL, NCAPD2, TLN1, PYCR3, MYO1B, TNS3, MED16, DOP1B, SFTPD, PDIA4, FCGBP, AARS1, CPSF6, TSLIG3B, PRDX1, SNRPA1, YWHAH, MEPCE, MED12L, SH3BGRL3, ZMYM1, CYP4Z1, PYCR1, STIP1, PPA1, CCDC25, NAP1L1, ZFTRAF1, RAB14, MAP3K20, R3HDML, MAT2B, CAPN2, DLD, CFAP61, JAKMIP3, DCK, OTUD4, SH3GL1, LRPPRC, TXNDC5, PSMD9, BSCL2, G6PD, ACE, HEXIM1, ALDOA, LYPLA2, CAD, PAQR7, WDR45B, STAT1, NDRG3, MUC2, S100A4, ARPC2, STK31, CNN3, MTF2, PSMD11, CLTCL1, GNE, MIF, PAFAH1B3, PLXNA4, RPS5, ADCY6, LYPLAL1, COPS7A, TUBAL3, CFH, ZBTB1, ZNF541, SCARF1, STRIP1, TCP1, SRI, TUFM, PLEC, GRSF1, UGDH, ADAMTS7, VASP, PCK2, MVB12A, CD40, EZR, TUBB4B, HOXD8, PDLIM1, KDM2B, MTHFD1L, TYMS, IDH1, GRB2, MBD3, ZNF185, REN, XPO1, TRPM8, ATXN7L1, SMG9, PCMT1, PRDX5, PTGFR, HGH1, ADAMTS18, NAMPT, HDAC6, AKT1, RPP25, SGTA, WDR1, STARD5, MUC13, PQBP1, RECK, PARK7, PKM, NUDCD2, TRMT112, HNRNPU, SNX8, NIT1, ZNRD2, GMPS, PTGES3, BCAT2, LRP2, RNPEP, STK39, SYCP1, GNAI2, TUBA8, ELAC2, CD163, CAP2, LRP3, DESI1, BBX, L3HYPDH, SCLY, VIM, HNRNPA3, IDH2, WDR87, GSTO1, RRM1, EIF2B1, PEA15, PSMC2, MAP2K7, DGUOK, AKR1C3, GSK3B, OLA1, TNC, POLR2I, PCBP2, BRAP, ACLY, RNF4, ZWINT, SF3A3, CTBP2, RHOT2, SNX19, LY6H, MYL6B, PGPEP1, FLAD1, HNRNPH2, CUTA, UBA5, ZNF529, MIF4GD, GLRX5, GDI1, EIF4E, KRT39, TIPRL, ESRRG, SLFN11, RAPH1, BZW1, RAN, EIF4A1, THOC3, UPP1, ITGB7, PGK1, PDIA3, HSPBP1, USP42, CNN2, ACO2, TRIM8, BTBD10, PAFAH1B2, TXN2, DCXR, CHKA, PSMA7, IAH1, BABAM1, GLOD4, DRP2, NPEPPS, HADHB, RPS8, NAA10, STRAP, STAT2, LAP3, TUBA4A, CCT5, TLL1, PGLS, MTMR12, CD2AP, RNF220, PAXX, SYNCRIP, PDS5A, RHOA, THOP1, IL1B, MSRB2, VPS13C, TUBB2B, MCAT, CRLF3, YWHAG, SRP9, GRHPR, POLD2, SPAG7, NUMA1, NSD1, ENC1, TIMCC, TECTA, TXNDC17, EZH2, QKI, MOB4, ACAT1, CBLC, CTPS1, OAT, TSR2, UBE2B, UBR2, CLIC6, HSPA8, IGF1R, ATP6V1B2, EEF2, PKLR, DUSP6, RTF2, RACK1, DYRK3, CIAO2B, ALDH7A1, TMPRSS6, LRP6, RNF31, TPI1, NIBAN2, PPIA, GCAT, APEH, RUMY1, EIF4G1, CSNK1G3, CHD1L, PBK, PGCKA1, DPEP2, VCP, TGFB1, ITGB1BP1, CACNB4, PPP2R1A, ATP6V1A, UCHL3, C11orf68, ARHGAP4, ANXA1, ARK2N, PSMD10, RNH1, SMC2, SLC15A3, EIF3E, CCT6A, DDX39A, BOD1L1, MID1IP1, SPMIP9, RPA3, NACAD, TOR1B, TSR1, RPS11, DENND2B, TRIM67, ALDH9A1, UNC5C, AMN1, TRIM45, CDA, DLC1, IARS1, INPP5A, LYPD4, TUBA1B, SIVA1, TCERG1L, HSPA5, PRSS36, LASP1, EIF5A, GALNT18, TBC1D13, ASCC1, DSTN, MAT2A, CUL4A, ABCA13, CTBP1, GSR, TWF2, ANAPC16, GANAB, TUBB, GCN1, IDE, FADD, CELSR1, MUC19, COL5A2, CHIA, PABPC1, LDHA, SEPTIN7, ZNF777, PFKL, SNRPE, HPRT1, H3-3B, NOTCH2, USP15, MAP2K3, AP3S2, NIBAN1, PDCD2L, ANKRD62, SFN, TSC1, P4HB, CHRAC1, NHLRC2, CAPN12, N4BP2, MDH2, LANCL2, RPL9, CPOX, ZNF84, LIPC, ERP29, CSTF2T, EIF6, SP1, OSGEP, GSDMD, PTBP1, ADH5, DOCK7, CD276, GALNT5, ANLN, FOXK1, TXN, PXN, SEC16A, PDIA6, CCT7, RPL30, SLC35E4, CAPZB, NCAPG, ECI2, GSTZ1, RFC3, DYRK1B, ACTB, ISCA2, ADK, ZW10, RNF17, KPNA2, EEF1A2, IFIT3, C15orf40, SF3B5, MZF1, PGD, LRRC25, EIF3D, TET1, ZYX, RPL11, EIF2B4, PHF5A, RPL37, EEF1G, RTL5, CDK2, TAF12, NPM3, PLS3, DPYSL2, RPS16, MPST, ABCF3, NONO, PSMD2, EPS8L2, ANXA7, UBE2L3, ITPA, CFAP46, CLNS1A, UBR5, PPFIA2, PRKAR1A, TPM4, TMPO, ZNF428, DLGAP5, GART, MATN3, PRPSAP2, RPS28, DCTN3, KCTD4, ACTR3, RNLS, UGP2, OTOGL, LAMB1, UBE2L6, FNBP1L, TUBA1A, VBP1, PSMG1, TIGAR, CRACR2B, DECR1, ADGRF4, AK1, TTC31, S100A2, RPL4, HNRNPLL, COMMD6, LAMA2, TKT, GSTM1, CS, GPR87, MAVS, SPR, TACO1, MAPK1, RPS3A, CRB1, ACBD6, PRKDC, SCRN1, UBE2D2, FNDC7, LPAR6, ASB13, DYNC2H1, RPL28, MEGF10, OTOG, TP63, LGALS1, CD248, KPRP, COMT, DLL3, SBDS, ANXA5, CTSD, ACTN4, HRH1, KLC1, SNX13, BRWD3, TGFB1I1, PSMA1, STK3, MAP2K2, PCID2, ELOC, EGLN1, CAPNS1, EEF1A1, EDC3, MACROD1, NASP, KRTAP10-4, PSME3, IARS2, SMS, DUSP12, CTSB, TLR7, BTAF1, RTN4, PSMB8, YWHAB, MT1HL1, GLUL, OR13C9, GLTP, LTBP1, ARF4, PRKAA1, HSPA4, PPP6R1, CIAO3, ARF6, WDR77, PSMC6, NUDC, VWA2, RAB21, STX16, AKAP6, CLIC3, CHRM5, PSMB5, FLNA, GLYAT, HES6, H2BC15, RPL34, EHD4, MRPS18C, MST1, ABCE1, BIN3, NUP133, TOP2A, PSMD7, KRT31, ALG10B, PRDX6, CASP8, VARS1, STK24, CLIC4, SLC45A4, PSMF1, DYNC1LI1, PYGB, PGM3, PAICS, CARS1, SNRNP70, PEPD, RPS6, HSPD1, SFTPA2, LRRTM1, CCT8, EXOSC5, PCLAF, MAST2, TSC2, RFC2, PFKP, GUCY1B1, NAA15, ANAPC1, ADAM17, AKR1B1, CNPY3, SLCO1B3-SLCO1B7, KPNB1, CERS4, USP5, HNMT, OGT, TRIM25, CBX3, AJUBA, PPP2R5D, HPCA, ARF3, PSMB9, PRMT5, ACADSB, STX12, SELP, PRDX3, AFTPH, ARF1, ATP6V1G2, EHD1, RPS21, IQGAP1, DUS1L, ACAT2, ABL2, SAFB2, DUSP23, S100A3, CNOT12, GRPEL1, ACTR1A, PIN1, LDHB, JADE3, MFGE8, SERPINB9, TSLIG2, AIP, PTPRT, TSHZ1, ACVR1C

Column: NIHMS539026-supplement-2.xls-231_15dPGJ2-symbol
Caption: 550 of which were quantified for all the three LDEs (Supplementary Fig. 1 and **Supplementary Table 1**)
Genes (1237): FLII, SERPINB9, MOB4, VARS1, TSR2, MED23, ARFGAP3, JAM2, TSTD2, SH3BGRL3, XRN1, CEP170, CPA1, SNU13, ELP6, EPRS1, HNRNPU, PCDHGC5, FASTKD3, MAP2K2, PLOD1, UBR7, APEH, CNGA1, CYRIB, STK10, CAPZA2, XPO1, HSPA5, CLIC4, LGALS1, USP31, MARCHF1, ECHS1, CCT8, DSCAML1, MAFK, TWF2, IAH1, ZFTRAF1, MLLT6, FLNA, RPP25, TUBAL3, CASK, MLC1, FOXK1, METAP1, OVCH1, SESN2, TUBA1C, GRID1, PSMA7, KIDINS220, AKR1B1, ZNF467, SLC12A6, STK32C, SKP1, CRYBG3, NEK7, STAT2, FLNB, DARS1, TRIP6, CLTC, MIF4GD, KLHL13, ATP8B1, GSTM3, OAT, CTSZ, DDX39A, PCBP1, PGM3, ANKMY1, HDLBP, HTT, PTPRU, AP3S2, AHCYL1, CNN2, TUBG1, OR13C3, PDIA3, DNAH14, NNMT, EHBP1, STK3, PSMC6, STUB1, IRF2BP2, KNSTRN, TLR3, DLEC1, GNAI2, WDR26, PSMD9, SCLY, NHP2, PBK, FN3KRP, MCMBP, LDHB, NUTF2, CLIC3, ADRM1, NUDT8, IFIT1, KIF26A, PSME1, H3-3B, PRDX3, AMN1, ELOC, APRT, MEAK7, HNRNPH2, ARF1, ERBB4, EIF3D, PDIA4, BTF3, PDP1, QKI, SNX19, DFFA, UBE2L3, DYNC1LI1, TRPC3, MMAB, CARS1, SEPTIN9, WDR77, TLN1, RRM1, PDHA1, TUBB3, KDR, ACE, EFHD2, NIBAN1, LCE3D, USO1, ZNF142, PLIN3, DUSP9, OGFR, LHFPL2, PDGFD, HAVCR1, GREB1L, ETHE1, SLC22A10, PRSS2, GAPDH, EPS8L2, THADA, SNRPA1, STK16, CAPN2, UNC5C, ARHGAP29, ARPC1B, OR52K2, S100A3, TSLIG2, ISG15, RPL23, RBM8A, ARHGAP4, C6orf52, PXN, MVD, IDE, LAMC3, HECTD1, SLC2A6, TDP2, S100A10, RPA2, VAPA, DYNC2I2, NHLRC2, MAP2K6, SLC39A4, SYNCRIP, PPAT, CTTN, TBC1D23, PABPC1, SFN, ZMYM1, PARK7, ZNF16, CORIN, IMPDH2, LINS1, ABCE1, ARL3, CHPT1, ANXA1, ZNRD2, ZNF185, DLGAP4, STX12, DCXR, RPS6, EEF1A2, PHF5A, PGK1, CCT3, PAXX, CDK5RAP3, CCT2, OR10K1, CNP, LARP1, PRKAR1A, ACADSB, CAPNS1, FZD5, MTHFD1L, FRMD4B, DPYSL2, CSE1L, AMN, DAPK1, KIFC1, RAPH1, RBM19, MAP4, PDS5A, RTCB, CLIC5, TPM4, OR4K15, NR2F2, ELAPOR2, TXNDC5, TBC1D13, TAF9, CCN2, PIAS3, MT1HL1, RTN4, PCK2, HSPA9, CORO1B, ARK2N, CEP295, TCP1, BCAS2, S100A11, MBD3, DNAJA1, PSMG1, IRGQ, RPS23, KPNA1, RPL24, PTBP1, EEF1B2, UGP2, PCNA, ATP6V1B2, KCND1, UBE2L6, ARF3, GPR173, ACAA2, ACTN1, EXOC2, RNASEH2B, NUB1, FAAP100, HGH1, MAPK1, RPS15A, MSRB2, KRT79, MID1, ITPA, FNBP1L, PSMB5, SLC2A13, CBX3, PTPN1, XPO5, SCUBE2, MCM6, TTLL6, PSMC4, MAP3K8, POLE3, CPSF6, CHRNA9, PIK3CD, TXLNA, HMGCL, APIP, STAT1, ZC3HAV1, BCL10, LAMB1, MTSS2, IGFBP7, FRMPD3, IDH2, CDK5, DNM2, HAL, EIF4G1, FHL2, NIPA1, S100A4, TES, ZEB1, CILP, LRRC42, GRN, GAMT, SLFN11, WNK1, FLNC, GPX4, RTRAF, GRB2, LTBP2, CCDC27, SNX9, IL37, NRBP2, CRTC2, MIF, UBA3, PSME4, PPP2R1B, DDB1, UBE2B, KLK14, NUP133, MAP2K4, STK39, NR2C2AP, PKLR, CORO1C, EGLN1, CAD, PRR14, KCNT1, MTPN, VIM, OR51M1, GMPPA, OR10G7, HSPBP1, PLS3, PSMC2, ALDOA, EDC3, RPLP0, GPR162, HPRT1, ANXA5, RFFL, SMG6, RPS28, OR2B3, CELSR1, MPP1, CCDC25, SEPTIN7, EIF4A1, BPIFA2, PFN1, DRP2, PRDX6, CPOX, DYNLL1, GLTP, R3HDM1, DNM1L, AGRN, PITPNB, IGF2R, TNIP2, NCBP1, ZSWIM5, GPR155, SF3A3, METTL6, ELAC2, UMPS, TPP1, MZF1, CCDC22, FCGBP, TIMP1, NOTCH2, PHF7, TMPRSS6, COPS2, SMNDC1, RNF114, ZNF611, TUBB1, TRIM67, RARS1, ENOSF1, LIMK2, IDH1, USP28, MID1IP1, EIF3G, RPS21, JADE3, ADGRB3, GDI1, ST14, RPS6KA3, SGTA, EXOSC1, MVB12A, TMEM64, DHX8, ILK, HIC1, NUP155, SPTBN2, MUC5B, TNS3, ACLY, SPMIP9, NCAPG, RCC2, TRAPPC1, CTSB, AHR, TPX2, PSMF1, GANAB, TIPRL, PSMD10, CASP8, TALDO1, ANXA2, COTL1, PIK3C2G, CD2AP, CHRAC1, NID2, ARMC6, TKT, SYNE2, ARFGAP1, NPEPPS, GAK, DPEP2, MALSU1, KCNC2, PKM, EHMT1, VWF, TUBB8, PRDX4, SMG1, STIP1, TBCD, PPP2R5D, RNPEPL1, GLRX, SLCO5A1, PRKAA1, PAFAH1B2, PPIP5K2, KSR2, BZW1, DSTN, PDHB, ASTE1, LRP1, SNX5, MMRN1, TIGAR, KRTAP5-5, RPL37, KRTAP4-5, HEATR5B, RPS11, NMT2, MAPK8, STAT3, CDK5RAP2, RIPK4, HSPH1, UBA1, CD40, AKT1, HSDL2, SQSTM1, KIRREL2, HPCA, MRPL3, CUTA, TAF12, ARAF, MEPCE, ERP29, DHX37, NCAPG2, RRAGC, RPS5, EZR, PQBP1, NTMT1, CHD1L, GSDME, ADAMTS16, MIB1, EXOSC6, MBIP, NUP214, SCAPER, BLMH, GPR174, BCAT2, TMEM62, CASP3, RAN, PRKAA2, EIF2B3, ANP32B, CS, USP51, PPA1, VDAC2, RABIF, MTHFD1, PLOD2, EEF1A1, TBC1D14, NIBAN2, SPAG7, WDR82, CNPY3, ANLN, SNX6, PRPS1L1, POLR2G, PAFAH2, GFPT1, EEFSEC, MTMR4, PIF1, PABPN1, P2RY10, TRIM58, TSEN15, NHEJ1, TXNRD1, ADD1, SPR, COA4, DCTN4, PDSS1, PPP6R3, TBCE, THOP1, CYSLTR2, LAMTOR5, PSMD7, CDKN3, MICOS13, DCTD, TEX15, ANKFN1, ADGRL1, TMOD3, ACTB, PMS1, JMJD1C, MC3R, OTOR, EEF1G, SLC25A5, LY6H, AJUBA, JAML, ADK, RPS4X, UCHL3, DNAH8, REN, MMS19, VPS13C, RRM2B, LYPD4, LIMS1, SMAD7, WDR45B, TBC1D24, PPP6C, PYCR2, PLPP5, SLC12A5, RPS25, GSDMD, TEAD3, ADGRA2, FNDC7, GLUL, PKHD1, CFAP70, CHAC2, ETFB, TUBA4A, VASP, UBE2O, YWHAB, PADI2, SLC13A1, PCMT1, DTX2, MYL6B, SLC17A4, KRT38, RAB21, SCYL3, TUBB2B, PLXNA1, DCK, ABCF3, PSMB2, CHRDL2, DUS4L, LASP1, RBM12, TNFAIP1, PSMC1, ECI2, FGFR2, PSME3, ECHDC1, CSK, TNRC6A, LDLRAP1, GCAT, PFKP, TSR1, MUC2, KCNH1, PGAM1, TBC1D9B, KLHL5, RTCA, S100A2, NFKBIE, TRIM46, SLC44A5, PCSK5, NUMA1, KLC1, UBAP2, STK24, POM121, RPP25L, RPS16, CISD2, FASN, CACNG7, GCLM, PIKFYVE, RUFY1, TLR7, MYL9, ANAPC16, SH2D5, SPANXB1, MYH9, PAQR7, HAT1, RAD51C, CD163, PTER, EEF2, AP3D1, SEC13, BMPER, NAP1L1, RRP12, CAPZB, IMPG2, RNF180, CEP112, NUDCD1, MAD2L1, NT5DC1, USP5, ZW10, FADD, MAP2K1, PRAMEF8, GRHPR, HR, PRPSAP1, KRTAP4-3, HDHD5, MAGED2, COMT, IARS1, TARS1, PPP1R14B, RTL5, MAT2A, PSMD14, EIF5A, HSPD1, WDR31, DNPEP, SLC6A11, PDPR, PRSS36, CCT7, TSN, TXNDC12, PHAX, PLEC, REEP5, HSP90AB1, GTF2A2, FGD4, CD96, ARPC2, CDA, BIN3, HOXC12, PYCR3, PEX6, PHTF2, ADAM18, AK1, NAXE, WDR6, CRBN, MSN, FHOD1, GART, SND1, ZWINT, MTF2, SEC16A, ILKAP, GALK1, IWS1, NAA15, SNX13, GBA1, GET4, PAWR, RPL27A, DAZAP1, NUDT4, BNIP2, SLC7A6OS, HEXIM1, MACROD1, NIT1, PSMD2, MAP2K7, HK1, RNGTT, SMG9, RANBP1, POLR2I, HSPA4, RFC2, GBP1, ARHGDIA, GLOD4, GALE, AP2B1, ADISSP, SLIT1, TNPO2, GSTZ1, SPAM1, ENTPD5, TUBB6, DECR1, NUDCD2, MAD2L1BP, CACNA1G, MED17, SEPTIN6, NUBP1, PAIP2, MEP1B, PDRG1, VIPR1, INTS14, ZC3H3, SCRN1, MYCBP2, DDX19B, KPNB1, TCOF1, NCAPH, ZNF300, RHOA, EIF2B4, CD244, TRPM8, MAST2, ZNF418, ESD, ZNF749, WWTR1, WDR1, SOAT1, HIPK3, PRMT1, YRDC, TRIM28, TXN, FBXO30, HUWE1, RNF115, TXN2, PPP2R1A, MAP1B, RACK1, NASP, PURA, H3C14, ACBD6, MRPS18C, RIT1, IRS1, G6PD, TGFB1I1, OSBPL11, RPS8, DRG2, DENND2C, LRP1B, TXNDC17, SMS, WDR43, GRSF1, SEC24C, DLD, THRA, MAPKAPK3, ZNF274, LTF, LRIG2, TGM2, THSD4, RNF4, ACSL3, CBR1, WRNIP1, IPO4, RPAIN, CCS, UBA6, NDRG3, PLCB3, ATOX1, ISCU, TKTL1, CPSF3, CALR, ABHD5, RPL34, PYGB, OLA1, TK1, CHMP5, GLRX5, PRMT5, PRPS1, EIF3B, YWHAZ, WTAP, EML5, RB1, CELSR2, AUP1, COL15A1, ENO2, TMEM116, RAC3, TMPO, TUBA1A, TNKS2, HSPBAP1, PFKM, KPNA2, SAMD9L, PPP1CA, ERO1A, UBE2D2, NOSIP, TDRD1, CNN3, IFIT3, SLC17A9, SV2C, RNH1, RAP1GDS1, LYPLA2, PLCG1, PDLIM1, HNRNPK, ACTR3, SCP2, HSD17B10, HK2, IGFBP4, PLOD3, TBC1D8B, GMPPB, PGLS, LMNA, ADAM22, ME2, LPA, CD200, HDAC6, CACUL1, CLDN4, OSBPL10, NFKB1, ERBB2, LAGE3, ACAT1, YWHAG, FLAD1, NCSTN, CIAO2B, GLUD1, P2RX3, CSRP1, HSP90B1, ELP2, HNMT, CBLC, TUBA8, PTPN11, APLP2, LANCL2, PDCD2L, TSLIG3B, ACAA1, LIMD1, TACC2, BRF1, MAPRE1, OGT, C10orf88, PRRC2C, ZNF248, MCM3, GMPS, LAMB4, URB2, NLRP8, ADAM17, CFH, ACBD3, ACTR3B, NPM3, DOP1B, OTOGL, SRI, GRIN3A, RIMS3, SLF1, MDH2, CCT5, RPL30, PRDX5, PNPLA2, NUBP2, TBC1D5, VCAN, XRN2, CPNE3, TP53, TYMS, PFAS, HSP90AA1, UPP1, ADSL, ARF5, SNRPE, CTBP2, DDAH2, LSM6, EIF6, DDA1, DAG1, AIMP2, RBPJ, PSMB8, PAICS, TOR1B, MCTS1, YWHAH, CSTF2, TMTC2, RPS3A, SEC24A, LPP, CDCA4, GALNT8, YWHAQ, PPA2, RICTOR, PPM1G, WFS1, STRAP, NFASC, CTSD, NT5C3B, TENM4, LSM7, SRM, NOX5, SMOX, NEURL3, SLC38A12, DCTN5, HSPG2, GCKR, TTN, GSTP1, AR, ICOS, GLO1, MGAM, SVEP1, GCN1, GSTO1, MTCL2, TRMT10C, NIT2, SRP9, WARS1, EHD1, VCF1, DPP9, APBB3, TP63, AHNAK, HYCC1, CXCL12, TCN1, PEF1, SLCO2A1, ATP5F1A, ANKRD40, MAP3K20, VCP, GABRB3, ATAD2B, C15orf40, RNPEP, H2BC15, AARSD1, ATP6V1A, INSL5, TPI1, NLRP14, LRP12, BTAF1, SPC25, AKR1C3, EIF5B, NFIB, UBA5, SUCLG2, SLFN12, ITGA4, GALNT16, GUCY1A1, TET2, MSTO1, IPO5, TRMT112, LDHA, EXOSC3, WWC2, GATD1, JAG2, ARF4, MTMR1, BAG3, CTNND1, RAB14, ALDH3B2, GSTK1, RESF1, RBBP7, ALDH18A1, KRT31, GMPR2, URB1, SERPINB6, PC, CLIC6, TIGD6, PFKL, MUC6, ZDBF2, TUBB, HNRNPF, AHSG, ADCY6, HAP1, ADAMDEC1, PGD, ACOT7, SH3GL1, NUDC, SETD5, OR2T6, MAPKAPK2, MICALL1, P4HB, CAPG, AKAP1, ARF6, SUCLG1, RANGAP1, MICAL1, STRIP1, NONO, ITGB1BP1, ALDH9A1, PML, NSUN2, ANXA7, RAC2, PAFAH1B3, ZNF217, RPS3, CTBP1, LHFPL1, HSPA8, SLK, DBR1, BTN2A2, ALAD, SPIDR, CFL1, CBFA2T2, PTGES3, CSNK2A2, TNFRSF1B, COMMD6, TRIO, RHOG, ABCC9, MAVS, INSM1, RNF26, SIDT2, PALM2AKAP2, TSGA13, TRIM25, LARS2, ZFPM2, TRAPPC5, UGDH, PPME1, OXCT1, PEPD, ADAM9, CNBP, NDRG1, HCFC1, CCDC50, DCTN2, PRDX1, ADAM8, SP1, THSD7A, DCTN3, ZNF646, CMPK1, APP, ACADS, IGDCC3, PNPO, PPP5C, LAP3, UBR1, ZMYM2, PLCXD1, ARMCX2, AIP, TTC1, ADGRF4, PSMC5, SF3B3, ACAT2, TUFM, PDIA6, DYNC1H1, BBS10, ZNF26, THUMPD1, CKB, MEGF6, RANBP3, SNTB2, COG3, ITGB5, MYO1B, CASR, PIN1, RPS2, ZNF765, PCBP2, KRTAP10-4, CCT4, ALDH2, DUSP12, DCTPP1, MAPK9, ZNF777, ALDH7A1, IPO7, PSMA4

Column: NIHMS539026-supplement-2.xls-231_2-HD-symbol
Caption: 550 of which were quantified for all the three LDEs (Supplementary Fig. 1 and **Supplementary Table 1**)
Genes (702): AHSG, ESPN, PAICS, HSD17B4, ARPC2, RABEP2, FOXK1, PDLIM5, THOC6, ERP29, SH3BGRL3, YWHAZ, PLEC, NUP214, NUDC, ACAT2, OAT, ITGB1BP2, CSTF2, TXN, DLAT, ITPA, ALDH1B1, PSMB9, PSMD2, TES, PSMD7, GAMT, RPL30, PEF1, RPS5, AKR7A3, COMMD5, HSPD1, TSR2, NUDCD2, HDAC6, SMG9, LAMTOR5, UBE2B, DCUN1D1, ELOC, SQSTM1, ANXA3, CTSB, MAPKAPK3, TUBB6, PSME4, VAPA, DECR1, HIPK3, EEF1G, SLC25A5, REN, DPP9, PSMD14, ANXA2, PGLS, POLE3, NUBP2, DCTD, CHMP5, EPS8L2, GALE, UPP1, ISCU, ADAMTS6, CNN2, ATP6V1A, S100A11, ABCE1, YWHAG, RPS6KA1, TPX2, TBCE, PGM3, NTPCR, DYNC1LI1, WDR82, MACROD1, SEC24B, NTMT1, ILF2, HGH1, HNMT, TNPO1, FLNB, LGALS1, GLUL, TGM2, TAP2, PPP2R1B, DSTN, ECHDC1, PSMD9, EIF3D, EXOSC1, MCMBP, TUBA1A, DLGAP4, TSN, TRAPPC5, TNS3, UBR7, GLRX5, SEC24C, HDHD5, PSMB2, NUMB, GSTP1, ACSL3, TARS1, STAT1, UBE2D2, MAP3K20, IDE, COMT, GALK1, TRMT112, CCT6A, TUBA1B, NIT1, LAP3, RPLP0, CAPNS1, YWHAB, HNRNPF, SCLY, EEF1A2, CDK5RAP3, TUBB2A, TP53, PLIN3, CIAO2B, NPEPPS, TMOD3, ACTR3, NID2, PDIA6, RPS11, NCAPG, DR1, RTRAF, RANBP3, NHP2, AUP1, LMNA, RAC2, NUP133, STAT3, DLD, LAGE3, PCNA, STRAP, SND1, RNF114, RNH1, PGK1, PIF1, ALDH7A1, IAH1, PFN1, ZC3HAV1, CTSA, TRIM25, RACK1, SP100, SP1, EEF1B2, ACBD6, NUBP1, TIGAR, ANXA1, YWHAQ, PRKAA1, RPS28, CD2AP, TEX15, PYCR3, MYH9, IGF2R, TALDO1, SNX19, PDP1, TBCD, SEC16A, RAPH1, EZR, CLIC4, GLRX, TIPRL, CCT5, HSP90AB1, GLDC, CBX1, SMARCB1, PYGB, IPO5, MAPK9, BCAS2, MRPS11, CDK2, CD163, RARS1, CAP1, FKBP1A, PTGES3, LRP4, TUBA8, MAP2K1, SPR, GSTO1, EML5, RNF4, RTN4, LANCL2, RBM12, AHNAK, TRIM67, DCTN1, MICALL1, DYNLL2, MIF4GD, ZNRD2, GMPS, TUBB, PPA1, KDELR2, RPS2, TUBB2B, DRG2, HPCA, BDH1, TUBB8, CDKN3, MVB12A, CPNE3, RPL23, CUTA, UBE2D1, EXOSC3, CXorf38, COPB1, QKI, RPS8, H2BC15, MPP1, EIF2B4, SUCLG2, HSPA8, NUDCD1, NAA15, HSD17B10, PSMD10, KNSTRN, PAQR7, UBE2M, GFPT1, PLS3, PDIA3, TXNDC17, ETFB, DCK, HSPA1B, NIBAN2, RAC3, SEPTIN7, CSRP1, TMEM67, GCN1, EIF3H, RPL27A, UBE2S, MRGBP, HSP90AA1, CBX3, PEPD, BIN3, ACLY, PSMF1, ARHGDIA, ERO1A, RPS3A, MAP1B, ATP5F1A, CALR, IREB2, PALM2AKAP2, PCBP2, PRDX1, DIAPH3, DAW1, WDR45B, VASP, ALDH9A1, HMGCL, BAG3, LRP1, FER1L5, PCK2, CYRIB, G6PD, LRPPRC, C15orf40, PRDX5, AKT1, TCP1, PPAT, DDX11, UBA6, MRPS25, SYNE2, GRM5, RPS15A, SUCLG1, MOB4, TBC1D23, PTCD3, MZF1, ATP6V1B2, C11orf68, PFKM, NIT2, MTHFD1L, C18orf63, APEH, DPEP2, TXNDC12, PAFAH1B2, OSGEP, EIF3A, HSP90B1, CBR1, UBA1, MID1IP1, WDR77, NAXE, AK1, ACAT1, SNRPE, ESYT1, CLTC, DBN1, NUDT4, PABPC1, RPS23, PBK, DNM2, PRMT1, AIMP2, EIF5A, COPS2, DYNC1H1, SMAP2, JADE3, KIF1B, RYR2, HNRNPL, NUTF2, LSM6, TK1, CAPZB, PPIL1, SMC2, DNPEP, PSMC1, SLC38A12, FLNA, ILK, SNX13, PRDX3, LY6H, SRM, SPTBN2, RPS6, WDR1, S100A4, AKR1B1, LINS1, MAGED2, RPS4X, TPST1, ADAMTS16, TSR1, ANAPC16, MGME1, PFKP, XPO1, SRI, TSLIG2, OXCT1, RFC2, MALT1, FBLN1, PSMC2, TUBA4A, ACADSB, DCXR, PRDX4, NDRG1, DARS1, ALDH6A1, SRP9, NDRG3, LDHA, TPM4, ARF1, PFAS, IDH1, GNAI2, RANBP1, MMS19, MTHFD1, TKT, EIF5B, CLIC6, P4HB, GLO1, ITGB1BP1, TLN1, MEPCE, PREP, PSMB8, MIF, HK1, OLA1, OGT, RPL34, RPS16, RPS6KA3, DLGAP5, COL6A2, YWHAH, ENO2, HEXIM1, HNRNPK, PNPLA2, SOAT1, NNMT, PPP2R1A, MAST4, NMT2, CFL1, PFKL, UGDH, MSN, DUSP12, UBE2L3, ADRM1, RBBP7, EIF6, KPNB1, GLOD4, IBA57, BCAT2, NRCAM, TUBAL3, IDH2, DCTN5, DDX39A, ERCC1, NASP, CAD, DPYSL2, NCAPD2, RPS3, KIF4B, RRM1, ANP32B, TPI1, PSMB5, ECHS1, MAPKAPK2, TUBB3, GMPPA, AFDN, ACTN1, ARF5, DDA1, SFN, HIBADH, SMS, CASP8, IMPDH2, HSPA9, ZFTRAF1, METAP1, HSPA4, CTSZ, TSGA13, IFIT3, ACBD3, SEPTIN9, PCBP1, MSRB2, PSMC6, ALDH18A1, MAP2K4, NUP155, VDAC2, KCNQ4, LTA4H, CNN3, GCAT, NAPRT, CEBPB, GATD1, EIF3B, AP3S2, LDHB, NONO, ACAA2, GMPPB, MRPS18A, RAB14, BZW1, PDIA4, HNRNPU, ATP6V1C1, STX12, STK38, GART, PTPN11, VIM, KRT79, DHX8, HSDL2, EGLN1, PRDX6, H3-3B, ARAF, UBE2L6, MCM3, STUB1, CHAC2, ZNF777, PQBP1, SH3GL1, CASK, ABCF3, DDX5, VCP, PRR14, SKP1, LY86, RAB21, GSTK1, EIF4A1, GMPR2, CKAP4, GON7, CLIC3, CTTN, ALDH2, PSAT1, RCC2, CHRAC1, ALDOA, GSTZ1, ADCY6, STK24, PAXX, ACTB, PHF5A, CAPG, NEK7, ZW10, TBC1D13, SEC13, HNRNPH2, AARS1, IGFBP7, FASN, ANLN, SEC24A, MCM6, KPNA2, PDRG1, CCT8, FLNC, GSTM3, ADD1, CAPN2, EIF4G1, GCDH, MDH2, RELA, HSPA5, MMAB, PPP6C, ECI2, NHLRC2, ETHE1, CCT7, RNLS, USP4, GAPDH, ADSL, PSMG1, ARF4, H3C14, RPL24, COG3, VRK1, RAN, CTBP1, NR2F2, PTBP1, PSMA4, PXN, ABCC9, CSRP2, FN3KRP, NIBAN1, HAT1, PNPO, ACAA1, BLMH, CRBN, ANXA5, UGP2, TSLIG3B, ATP5PO, RIT1, CNOT12, HNRNPD, CDK5, PIN1, PDHB, PYCR2, MYL6B, NR0B1, ESD, CSE1L, WDR18, BCL10, SGTA, SNRPF, CNPY3, LSM7, AKR1C3, PGAM1, ZC3HC1, SNX6, DCTN2, ADK, GANAB, EEF2, SCP2, MAP2K6, PARK7, CS, SNRPA1, LPP, ACOT9, UBA5, TUFM, RHOA, VBP1, REEP5, TARDBP, RPS21, GSDME, DARS2, SLFN11, ARK2N, PKM, EEF1A1, DYNLL1, VARS1, PRMT5, WAC, TSEN15, APRT, TXN2, CORO1C, PDLIM1, SVEP1, PSMC4, SNU13, PC, EPRS1, FHL2, ARF6, RABL3, CCL13, CDA, AARS2, MAP4, NAP1L1, GSDMD, DDAH2, NPM3, GPR155, S100A2, HPRT1, IVD, GRHPR, MAP2K2, TUBA1C, CPOX, CTSC
